Source: Rummagene, which extracts columns of genes from supplementary tables. Genes are given as human symbols even where the study used another organism, and not in the table's order.

Genes (13): ABLIM3, CDH23, CTBP2, EYA4, FSCN2, GRB10, KLHDC7B, LMO7, LMX1A, PHLDB1, SPTBN1, TMPRSS9, TRIOBP
Column: 44342_2024_Article_30.nxml-Table_2-Gene

Paper: PMC11605866
